Paper: PMC8058097
Source: Rummagene, which extracts columns of genes from supplementary tables. Genes are given as human symbols even where the study used another organism, and not in the table's order.

Column: 41467_2021_22560_MOESM14_ESM.xlsx-Pan-cancer-Supplementary_Data_11_Association_between_age_and_somatic_mutations
Caption: (adj. p value < 0.05) (Fig. 4f, g, Supplementary Fig. 9 and Supplementary Data **11**)  Supplementary Data 11
Genes (20): APC, APOB, ARID1A, ATRX, BRAF, DMD, FAT1, FAT4, FLG, IDH1, KMT2C, KMT2D, KRAS, LRP1B, MUC17, PIK3CA, PTEN, SPTA1, TP53, XIRP2

Column: 41467_2021_22560_MOESM14_ESM.xlsx-cancer-type_specific-Unnamed_1
Caption: (adj. p value < 0.05) (Fig. 4f, g, Supplementary Fig. 9 and Supplementary Data **11**)  Supplementary Data 11
Genes (181): AJUBA, ALB, ALK, ALPK2, AMER1, ANK3, APC, APOB, ARHGAP35, ARID1A, ARID1B, ARID2, ARID5B, ASXL1, ASXL2, ATM, ATR, ATRX, AXIN1, BAP1, BCLAF1, BCOR, BCORL1, BRAF, BRCA2, CACNA1A, CACNA1D, CARD11, CASP8, CDH1, CDK12, CDKN1A, CDKN2A, CHD4, CHD8, CIC, CNKSR1, COL2A1, COL5A1, COL5A3, CREBBP, CTCF, CTNNB1, CUL3, CUX1, DACH1, DDX3X, DICER1, DMD, DNER, DROSHA, EGFR, ELF3, EP300, EPHA2, EPHA3, ERBB2, ERBB3, ERBB4, ERCC2, FAT1, FAT4, FBXW7, FGFR2, FGFR3, FLG, FLNA, FLT3, FOXA1, FOXA2, FUBP1, GABRA6, GATA3, GNAS, GRIN2A, HGF, HRAS, HUWE1, IDH1, IL7R, IRS4, KANSL1, KDM5C, KDM6A, KDR, KEAP1, KEL, KIF1A, KIT, KLF5, KMT2A, KMT2B, KMT2C, KMT2D, KRAS, LRP1B, MACF1, MAP2K1, MAP3K1, MECOM, MED12, MET, MGA, MTOR, MUC17, MUC6, MXRA5, MYH9, MYOCD, NCOA2, NCOR1, NCOR2, NF1, NFE2L2, NIPBL, NOTCH1, NRAS, NSD1, NTRK3, NUP210L, OR4A16, PBRM1, PCBP1, PDGFRA, PIK3CA, PIK3CG, PIK3R1, PLCB4, PLCG2, PLXNB2, POLE, POLQ, PPP2R1A, PPP6C, PRDM1, PREX2, PTEN, PTMA, PTPRB, PTPRC, PTPRD, PTPRT, RASA1, RB1, RBM10, RET, RHOA, RHOB, RNF43, RXRA, SACS, SALL4, SELP, SETBP1, SETD2, SF3B1, SMAD4, SMARCA4, SOX9, SPEN, SPOP, SPTA1, SPTAN1, STAG2, STK11, TAF1, TCF7L2, TGFBR2, TLR4, TP53, TP53BP1, TP63, TRRAP, TSC1, UBR5, USP9X, VHL, XIRP2, ZFHX3, ZFP36L1, ZNF750

Column: 41467_2021_22560_MOESM10_ESM.xlsx-Correlation_with_expression-Unnamed_1
Caption: patients for each cancer type. In total, we found 113 significant age-associated regions, including 6**7**  Supplementary Data 7
Genes (2293): AACS, AADACL3, AADACL4, AARD, AARSD1, ABCA1, ABCA2, ABCB8, ABCB9, ABCF2, ABCG2, ABHD14A, ABHD14B, ABL1, ABO, ABRA, ACADS, ACAP3, ACOT7, ACR, ACTC1, ACTL7A, ACTL7B, ACTL8, ACTR3B, ACTR3C, ACTRT2, ACY1, ADAM28, ADAM7, ADAMDEC1, ADAMTS12, ADAMTS13, ADAMTS3, ADAMTSL2, ADAMTSL4, ADARB2, ADCK2, ADCK5, ADCY8, ADH1A, ADH1B, ADH1C, ADH4, ADH5, ADH6, ADH7, ADM2, ADPRHL1, ADRA1A, AFF1, AFM, AFP, AGAP3, AGBL3, AGK, AGMAT, AGO2, AGPAT2, AGPAT4, AGRN, AGTRAP, AGXT2, AHNAK2, AIF1L, AIMP1, AJAP1, AK1, AK8, AKAP11, AKAP3, AKIRIN1, AKNA, AKR1B1, AKR1B10, AKR1B15, AKR1D1, AKR7A2, AKR7A3, AKT1, ALAD, ALAS1, ALB, ALDH4A1, ALDOB, ALG11, ALG12, ALG2, ALG5, ALPL, AMACR, AMBN, AMBP, AMBRA1, AMIGO3, AMT, AMTN, ANAPC2, ANAPC5, ANGPT1, ANGPTL2, ANGPTL5, ANGPTL7, ANK1, ANKH, ANKLE2, ANKRD10, ANKRD13D, ANKRD17, ANKRD65, ANKS1B, ANKS6, ANO9, ANP32B, ANTXR2, ANXA13, ANXA2R, ANXA3, AOC1, AOC2, AOC3, AP2A2, AP3M2, APBA3, APEH, APOBEC4, AQR, ARC, AREG, ARHGAP24, ARHGAP39, ARHGEF10L, ARHGEF16, ARHGEF19, ARHGEF2, ARHGEF35, ARHGEF38, ARHGEF5, ARHGEF7, ARID1A, ARIH2, ARL11, ARL4D, ARL6IP4, ARPC5, ARPC5L, ARRDC1, ARSA, ART3, ASAP1, ASB10, ASB6, ASIC3, ASS1, ASTN2, ATAD2, ATAD3A, ATAD3B, ATAD3C, ATCAY, ATG9B, ATOH1, ATP11A, ATP13A2, ATP4B, ATP6V0A1, ATP6V0A2, ATP6V0A4, ATP6V0E2, ATP6V1F, ATP6V1G1, ATP7B, ATRIP, AURKAIP1, AUTS2, AVEN, B3GALT2, B3GALT6, B3GNT4, B4GALNT3, B4GALNT4, BAAT, BAHD1, BANK1, BAP1, BARHL1, BASP1, BBLN, BCAN, BCAT1, BCL2L1, BCL7A, BCL7C, BDH2, BECN1, BET1L, BGLAP, BIN3, BIRC2, BIRC3, BMF, BMP2K, BMP3, BMP8A, BMP8B, BMPR1B, BNIP3L, BOP1, BORA, BPGM, BRAF, BRCA1, BRD1, BRD3, BRD4, BRF1, BRF2, BRI3BP, BRINP1, BRINP3, BRIX1, BRSK2, BSN, BSPRY, BTBD6, BTC, BUB1B, C12orf43, C15orf62, C1QTNF3, C1orf159, C1orf174, C1orf21, C1orf210, C1orf50, C3orf18, C3orf62, C4orf17, C4orf36, C5, C5orf22, C5orf34, C6, C6orf120, C7, C7orf33, C8G, C8orf33, C8orf58, C8orf76, C8orf82, C9, C9orf152, C9orf43, C9orf50, C9orf78, CA6, CAB39L, CABLES2, CABP1, CABS1, CACFD1, CACNA1A, CACNA1E, CACNA2D2, CALD1, CALML6, CALU, CAMK2N1, CAMKK2, CAMKV, CAMP, CAMSAP1, CAMTA1, CAP1, CAPN3, CAPSL, CAPZA2, CAPZB, CARD6, CARD9, CARS2, CASP2, CASP9, CASZ1, CATSPERQ, CCAR2, CCDC122, CCDC136, CCDC152, CCDC157, CCDC158, CCDC166, CCDC169, CCDC170, CCDC183, CCDC25, CCDC27, CCDC30, CCDC51, CCDC62, CCDC70, CCDC71, CCDC77, CCDC92, CCL28, CCNA1, CCND1, CCNE1, CCNG2, CCNI, CCNL2, CCR10, CCSER1, CCT2, CCT3, CD151, CDA, CDADC1, CDC14B, CDC16, CDC20, CDC25A, CDC26, CDC42, CDC73, CDCA2, CDCA4, CDH10, CDH12, CDH18, CDH6, CDH9, CDHR4, CDHR5, CDIN1, CDK11B, CDK2AP1, CDK4, CDK5, CDK5RAP2, CDK6, CDK9, CDKL2, CDKN2A, CDKN2B, CDKN2C, CDS1, CEL, CELA2A, CELA2B, CELA3A, CELA3B, CELSR3, CEND1, CENPE, CEP104, CEP170B, CERCAM, CFAP107, CFAP144, CFAP251, CHAC1, CHAMP1, CHCHD3, CHD5, CHFR, CHID1, CHKB, CHMP7, CHP1, CHPF2, CHRAC1, CHRM2, CHRM4, CHRM5, CHRNA2, CHST14, CIMAP1A, CIMAP1B, CIMIP2A, CIMIP7, CIROZ, CISD2, CISH, CITED4, CIZ1, CKAP2, CLC, CLCF1, CLCN1, CLCN6, CLCNKA, CLCNKB, CLDN19, CLEC2L, CLEC5A, CLIC3, CLIP1, CLN5, CLSTN1, CLU, CNOT4, CNOT6L, CNPY1, CNTD1, CNTNAP1, CNTNAP2, CNTRL, COA3, COASY, COG3, COG6, COL14A1, COL15A1, COL22A1, COL27A1, COL4A1, COL4A2, COL5A1, COL7A1, COL9A2, COLEC10, COLGALT2, COMMD5, COMMD6, COPS4, COQ2, COQ4, CORO2A, CORT, COX18, COX4I2, CPB2, CPLX1, CPSF1, CPT1B, CRABP2, CRAT, CRB2, CREB3L2, CREBBP, CRELD2, CRIP1, CRIP2, CROCC, CRYGN, CSMD3, CSN1S1, CSN2, CSN3, CSNK1A1L, CSPG5, CTAGE15, CTAGE6, CTBP1, CTF1, CTNNAL1, CTNNBIP1, CTPS1, CTRC, CTSD, CTSS, CTSV, CUL1, CUL4A, CXCL1, CXCL10, CXCL11, CXCL13, CXCL2, CXCL3, CXCL5, CXCL6, CXCL9, CXCR4, CXXC4, CYB561D2, CYC1, CYLC2, CYP11B1, CYP11B2, CYP27B1, CYP2U1, CYSLTR2, DAB2, DAB2IP, DACH1, DACT2, DAG1, DALRD3, DAPK3, DAPP1, DBH, DCAKD, DCK, DCLK1, DCSTAMP, DCUN1D2, DDAH1, DDI2, DDIT4L, DDOST, DDX31, DDX51, DDX55, DEAF1, DENND1A, DENND2A, DENND3, DENND6B, DENR, DEPTOR, DERL1, DFFA, DFFB, DGAT1, DGKH, DGKI, DGKQ, DGKZ, DHRS12, DHRS3, DHX30, DHX37, DHX8, DHX9, DIABLO, DIAPH3, DIS3, DISP2, DKK2, DLEU7, DLG2, DLGAP1, DLL3, DLL4, DMP1, DMRTA2, DNAAF11, DNAH1, DNAH10, DNAH5, DNAI7, DNAJB14, DNAJB6, DNAJC11, DNAJC15, DNAJC16, DNAJC17, DNAJC21, DNAJC25, DNLZ, DNM1, DOCK3, DOCK5, DOLK, DOLPP1, DPH6, DPH7, DPM2, DPP6, DPP7, DPYS, DPYSL2, DRAXIN, DRD4, DROSHA, DSCC1, DSPP, DUSP3, DUSP7, DUSP8, DVL1, DYNC2I1, DYNC2I2, DYNLT2, DYRK4, EBAG9, EBF2, EBNA1BP2, EBPL, ECE1, ECH1, EDEM3, EDF1, EDN2, EDNRB, EEF1D, EEF2, EEIG1, EFHD2, EFR3A, EGFL7, EGFLAM, EGFR, EGR3, EHD4, EID2, EID2B, EIF2AK4, EIF2B1, EIF3E, EIF3H, EIF4E, EIF4G3, ELF1, ELOVL1, ELP3, ELP6, EMB, EMC1, EMC2, EMC4, EMC7, EMCN, EN2, ENAM, ENDOG, ENG, ENO1, ENOPH1, ENOX1, ENPP2, ENSA, ENTPD2, ENTPD4, ENTPD8, ENY2, EP400, EPB41L4B, EPGN, EPHA1, EPHA2, EPHA6, EPHB6, EPHX2, EPHX3, EPPK1, EPS8L2, EPSTI1, ERBB2, ERCC6L2, EREG, ERLIN2, ERMAP, ERP44, ERRFI1, ESCO2, ESD, ESPN, ESYT2, ETV4, EXD1, EXD3, EXO5, EXOC4, EXOSC10, EXOSC2, EXOSC4, EXOSC8, EXT1, EZH1, EZH2, F10, F7, FAF1, FAM124A, FAM131B, FAM131C, FAM133B, FAM135B, FAM13A, FAM163B, FAM180A, FAM216B, FAM43B, FAM47E, FAM47E-STBD1, FAM53A, FAM78A, FAM91A1, FANCC, FASTK, FBLIM1, FBRSL1, FBXL19, FBXL3, FBXL6, FBXL7, FBXO17, FBXO2, FBXO27, FBXO32, FBXO4, FBXO42, FBXO44, FBXO6, FBXW12, FBXW2, FBXW5, FCN1, FCN2, FDCSP, FER1L6, FERRY3, FGF10, FGF19, FGF23, FGF5, FGF6, FGFR3, FGFRL1, FHAD1, FIBCD1, FKBP15, FKTN, FLNC, FNBP1, FNDC3A, FOXE1, FOXH1, FOXJ3, FOXO1, FPGS, FRAS1, FREM2, FRMD1, FRRS1L, FRS2, FSD1L, FSIP1, FUBP3, FUT7, FZD10, G3BP2, G6PC1, GABBR2, GABRD, GAK, GAL3ST1, GALNT11, GALNT12, GALNT8, GALNT9, GALNTL5, GANC, GAPVD1, GARIN1A, GARIN1B, GARIN6, GARNL3, GAS6, GATA5, GBGT1, GBX1, GC, GCHFR, GDNF, GFI1B, GFUS, GHR, GIMAP1, GIMAP2, GIMAP4, GIMAP5, GIMAP6, GIMAP7, GIMAP8, GJD2, GK2, GLE1, GLI4, GLRX2, GLT1D1, GLT6D1, GLUL, GLYCTK, GMFG, GML, GMPPB, GNAI2, GNAQ, GNAT1, GNB1, GNG10, GNRH1, GOLGA1, GOLGA2, GOLGA3, GOLGA8A, GOLGA8B, GOLPH3, GOLPH3L, GPAA1, GPALPP1, GPATCH3, GPATCH4, GPIHBP1, GPN2, GPR107, GPR132, GPR153, GPR157, GPR176, GPR20, GPR21, GPR31, GPR62, GPRIN3, GPSM1, GPT, GRID2, GRIN1, GRIN3A, GRINA, GRK1, GRK6, GRM2, GRSF1, GRTP1, GSDMC, GSDMD, GSN, GSTCD, GSTK1, GTF2F2, GTF2H3, GTF3C4, GTF3C5, GTPBP4, GUCA2A, GUCA2B, H6PD, HABP4, HADH, HAPLN2, HAS2, HAUS2, HCAR1, HCAR2, HCAR3, HCN1, HDAC10, HDGF, HDHD3, HELQ, HEMGN, HEMK1, HERC3, HERC5, HERC6, HES2, HES3, HES4, HES5, HEYL, HHLA1, HILPDA, HIP1R, HIPK2, HIVEP3, HMCN1, HMGCS1, HNF1A, HNMT, HNRNPA1L2, HNRNPCL1, HNRNPD, HNRNPDL, HNRNPL, HORMAD1, HORMAD2, HP1BP3, HPCAL4, HPD, HPGDS, HPSE, HRAS, HRH2, HSD17B1, HSD17B11, HSD17B13, HSD17B3, HSDL2, HSF1, HSPA5, HSPB7, HSPG2, HTN1, HTN3, HTR2A, HTR5A, HTR6, HYAL1, HYAL2, HYAL3, HYI, IBSP, ICMT, ID1, IDUA, IER5L, IFFO2, IFI35, IFITM1, IFITM2, IFITM3, IFITM5, IFNL1, IFNL2, IFNL3, IFRD2, IFT56, IGSF21, IHO1, IKBKB, IL17REL, IL31, IL7R, IMMP2L, IMPDH2, ING1, INIP, INO80, INPP5E, INSIG1, INSRR, INTS12, INTS6, INVS, IP6K1, IP6K2, IQCF1, IQCF2, IQCF3, IQCF5, IQCF6, IQGAP3, IQSEC3, IRAG2, IRF5, IRF7, IRS2, ISG15, ISG20L2, ITM2B, ITPKA, IVD, IVNS1ABP, JAG2, KAT6A, KATNBL1, KAZN, KBTBD6, KBTBD7, KCNA1, KCNA5, KCNA6, KCNAB2, KCNH2, KCNIP4, KCNK9, KCNQ3, KCNQ4, KCNRG, KCNT1, KCNV1, KCTD1, KCTD12, KCTD4, KCTD9, KDM2B, KDM5A, KDM7A, KEL, KHDRBS3, KIAA1549, KIAA1958, KIAA2013, KIF12, KIF17, KIF1B, KIF25, KIFC2, KLF12, KLF4, KLF5, KLHDC7A, KLHDC7B, KLHDC8B, KLHL1, KLHL17, KLHL21, KLHL38, KLHL8, KLLN, KLRG2, KMT2C, KNSTRN, KNTC1, KPNA3, KRABD3, KRAS, KRTAP5-1, KRTAP5-2, KRTAP5-3, KRTAP5-4, KRTAP5-5, KRTAP5-6, LACC1, LAMB2, LAMC1, LAMC2, LAMC3, LAMP1, LAMTOR3, LARP4B, LCN1, LCN10, LCN12, LCN15, LCN2, LCN6, LCN8, LCN9, LCNL1, LCP1, LDLRAD2, LEF1, LETM1, LEUTX, LGALS13, LGALS14, LHX2, LHX3, LHX6, LIF, LIFR, LIN54, LMBR1, LMBRD2, LMF2, LMNA, LMO7, LMX1B, LOXL2, LPAR1, LPAR6, LPCAT4, LRCH1, LRFN1, LRGUK, LRIG1, LRP12, LRP1B, LRRC10, LRRC14, LRRC24, LRRC26, LRRC43, LRRC47, LRRC56, LRRC57, LRRC61, LRRC8A, LRRN3, LRSAM1, LSMEM2, LSP1, LTK, LY6D, LY6E, LY6H, LY6K, LYNX1, LYPD2, LZIC, MAB21L1, MACF1, MAD2L2, MAEA, MAF1, MAFA, MAL2, MAMDC4, MAN1B1, MANBA, MANF, MAP3K4, MAP4, MAPK10, MAPK11, MAPK12, MAPK15, MAPK8IP2, MAPKAP1, MAPKAPK3, MAPKBP1, MASP2, MATK, MCF2L, MCL1, MCM6, MDK, MED22, MED27, MED29, MED30, MED4, MED8, MEF2D, MEGF6, MEGF9, MEIS2, MEOX1, MEPCE, MEPE, MET, METAP1, METTL1, METTL25B, METTL2B, MFAP2, MFN2, MFSD2A, MGA, MGAM, MIB2, MIIP, MIOX, MISP, MKRN1, MLC1, MLEC, MLNR, MLX, MLXIP, MMEL1, MMP17, MMP20, MMP23B, MMRN1, MNX1, MOB1B, MOB2, MON1A, MORN1, MORN3, MORN5, MOV10L1, MPHOSPH9, MPL, MPP3, MROH1, MROH2B, MROH6, MRPL1, MRPL13, MRPL20, MRPL24, MRPL41, MRPL50, MRPL54, MRPS12, MRPS18C, MRPS2, MRPS30, MRPS31, MRPS33, MRRF, MRTO4, MSANTD3, MST1, MST1R, MTA1, MTBP, MTFP1, MTHFD2L, MTHFR, MTMR12, MTOR, MTRF1, MTRFR, MTSS1, MTTP, MUC2, MUC5B, MUC6, MUC7, MUL1, MUSK, MVB12B, MXRA8, MYC, MYCBP2, MYCL, MYCN, MYEOV, MYL5, MYO10, MYO16, MZT1, NAA11, NAA16, NAAA, NACC2, NADK, NADK2, NAGLU, NAIF1, NANS, NAP1L5, NBEA, NBPF1, NBPF3, NBR1, NCAPG2, NCAPH2, NCBP1, NCCRP1, NCF2, NCKIPSD, NCOR2, NCS1, NDFIP2, NDOR1, NDRG1, NDUFA8, NDUFA9, NDUFAF1, NDUFAF3, NDUFB2, NDUFB9, NDUFS5, NECAP2, NEDD9, NEFM, NEK3, NEK5, NEK6, NELFB, NES, NFKB1, NFKBIB, NFYC, NHLRC3, NICN1, NIM1K, NINJ2, NIPBL, NIPSNAP3A, NIPSNAP3B, NISCH, NKD2, NKX2-6, NKX3-1, NKX6-1, NKX6-3, NLRP6, NME6, NMNAT1, NMNAT2, NMRK2, NMT1, NNT, NOBOX, NOC2L, NOC4L, NOL9, NOM1, NOP10, NOS3, NOTCH1, NOXA1, NPDC1, NPFFR2, NPHP4, NPL, NPNT, NPPA, NPPB, NPR3, NPRL2, NR0B2, NR4A3, NR5A1, NR6A1, NRARP, NRBP2, NSMCE2, NSMF, NT5C1A, NT5DC2, NTAQ1, NTMT1, NTNG2, NTRK1, NUB1, NUDC, NUDCD1, NUDT14, NUDT15, NUDT9, NUFIP1, NUGGC, NUP155, NUP188, NUP205, NUP214, NUP54, NUSAP1, NUTM1, NXPH2, NYAP1, OASL, OBP2A, OBP2B, OC90, ODAM, ODF2, OGFOD2, OIP5, OLFM1, OLFM4, OLFML2A, OPLAH, OPN1SW, OR13C2, OR13C3, OR13C4, OR13C5, OR13C8, OR13C9, OR13D1, OR13F1, OR1B1, OR1J1, OR1J2, OR1J4, OR1K1, OR1L1, OR1L3, OR1L4, OR1L6, OR1L8, OR1N1, OR1N2, OR1Q1, OR2A12, OR2A14, OR2A2, OR2A25, OR2A5, OR2A7, OR2F1, OR2F2, OR2K2, OR4F5, OR5C1, OR6B1, OR6V1, OR9A2, OR9A4, ORAI1, ORAI3, ORM1, ORM2, OSM, OSMR, OTUD3, OXCT1, OXCT2, OXR1, P2RX2, P2RX4, P2RX7, P4HTM, PABPC4, PACRG, PACRGL, PACS2, PADI1, PADI2, PADI3, PADI4, PAEP, PAF1, PAIP1, PAK4, PAK6, PALM, PANK4, PANX2, PAOX, PAPPA, PAPSS1, PAQR3, PAQR6, PARK7, PARM1, PARP10, PARP12, PARP3, PARP8, PAX7, PAXIP1, PBK, PBX3, PCBP4, PCDH17, PCDH20, PCDH8, PCDH9, PCGF3, PCID2, PDC, PDCL, PDE6B, PDHA2, PDIA4, PDLIM2, PDLIM5, PDPN, PDZD2, PEBP4, PER3, PES1, PEX10, PEX14, PF4, PF4V1, PFKFB4, PGAM5, PGAP3, PGBD4, PGD, PHF10, PHF11, PHF13, PHF19, PHF20L1, PHF7, PHGR1, PHPT1, PHRF1, PHYHD1, PIAS4, PIBF1, PIERCE1, PIGG, PIGV, PIK3CD, PILRA, PILRB, PIM3, PINK1, PIP, PIP5K1A, PIP5K1C, PIP5KL1, PITPNM2, PIWIL1, PIWIL2, PKD2, PKHD1L1, PKN3, PKP3, PLA2G2A, PLA2G2C, PLA2G2D, PLA2G2E, PLA2G2F, PLA2G4A, PLA2G4B, PLA2G4D, PLA2G4E, PLA2G4F, PLA2G5, PLAC8, PLAT, PLCB2, PLCH2, PLCXD3, PLD4, PLEC, PLEKHA6, PLEKHG2, PLEKHG5, PLEKHH3, PLEKHM2, PLEKHN1, PLOD1, PLXNA4, PLXNB1, PLXNB2, PMF1, PMPCA, PNMA2, PNPLA2, PNPLA7, POC1A, POLB, POLD4, POLE, POLE3, POLR2L, POMT1, POP5, POSTN, POU4F1, POU5F1B, PPA2, PPBP, PPCS, PPEF2, PPIE, PPIH, PPM1K, PPM1M, PPP1R14D, PPP1R16A, PPP1R26, PPP1R35, PPP2R2A, PPP3CA, PPP3CC, PPP3R2, PPP6C, PPP6R2, PPT1, PRAMEF1, PRAMEF10, PRAMEF11, PRAMEF12, PRAMEF13, PRAMEF17, PRAMEF18, PRAMEF2, PRAMEF4, PRAMEF6, PRAMEF8, PRAMEF9, PRCC, PRDM12, PRDM16, PRDM2, PRDM8, PRDM9, PRG4, PRKAA1, PRKAG2, PRKAR2A, PRKCZ, PRKG2, PRLR, PROSER1, PROZ, PRPF4, PRRC2B, PRRX2, PRSS1, PRSS37, PRSS58, PSCA, PSMB7, PSMC3IP, PSMD13, PSMD4, PSMD5, PSMD9, PSME3, PTBP1, PTBP3, PTCH1, PTDSS2, PTEN, PTGDS, PTGER4, PTGES, PTGES2, PTGR1, PTGS1, PTGS2, PTK2, PTK2B, PTN, PTP4A3, PTPN13, PTPN3, PTPRD, PTPRN2, PTRH1, PUF60, PUS1, PUSL1, PXMP2, QKI, QRFP, QRICH1, QSOX2, R3HCC1, RAB11FIP1, RAB14, RAB19, RAB20, RABEPK, RABGAP1, RABL2B, RABL6, RAD1, RAD21, RAD23B, RAD51, RAD51AP1, RAD52, RAD54L2, RAI14, RALGDS, RALGPS1, RAMP2, RAN, RANBP3L, RAP1GAP, RAP1GDS1, RAPGEF1, RARRES2, RASA3, RASGEF1B, RASGRP1, RASSF1, RASSF6, RASSF7, RAX2, RB1, RBBP8NL, RBM15B, RBM18, RBM26, RBM33, RBM5, RBM6, RBP7, RC3H2, RCBTB1, RCBTB2, RCC2, RCHY1, RECQL4, REPIN1, RER1, RERE, REXO4, RFXAP, RGCC, RGL1, RGS1, RGS13, RGS16, RGS18, RGS2, RGS21, RGS3, RGS8, RGSL1, RHBDL2, RHBG, RHEB, RHOA, RHOBTB2, RHOF, RHOV, RHPN1, RIC8A, RICTOR, RILPL1, RILPL2, RIMBP2, RIMKLA, RIMOC1, RIMS2, RIMS3, RINL, RIT1, RLF, RMDN3, RNASEH2B, RNASEL, RND2, RNF123, RNF139, RNF183, RNF186, RNF2, RNF20, RNF207, RNF208, RNF212, RNF215, RNF32, RNF34, RNH1, RPAP1, RPL12, RPL22, RPL27, RPL29, RPL35, RPL37, RPL7A, RPL8, RPLP2, RPS16, RPUSD2, RRP9, RSPO2, RSRC2, RTF1, RUFY3, RUNDC1, RXFP3, RXFP4, RXRA, SACK1A, SACK1H, SAMD11, SAMD12, SAMD4B, SAPCD2, SARDH, SARS2, SBF1, SBNO1, SCAI, SCARA3, SCARA5, SCARB1, SCARB2, SCD5, SCEL, SCGB1C1, SCMH1, SCNN1D, SCO2, SCRIB, SCRT1, SCT, SDAD1, SDF4, SDHB, SEC14L2, SEC14L3, SEC14L4, SEC16A, SEC31A, SEC61B, SEMA3B, SEMA3F, SEMA3G, SEMA4A, SERP2, SERPINE3, SERTM1, SET, SETD1A, SETD1B, SETDB2, SETX, SF3A1, SFN, SFSWAP, SGMS2, SH2D2A, SH2D3C, SH2D5, SH3GLB2, SHANK3, SHARPIN, SHCBP1L, SHH, SHISA5, SHROOM3, SIAH3, SIGIRR, SIRT2, SIRT3, SIVA1, SKI, SKP2, SLA, SLAIN1, SLBP, SLC10A6, SLC12A6, SLC12A7, SLC13A4, SLC15A4, SLC1A3, SLC25A15, SLC25A20, SLC25A22, SLC25A25, SLC25A30, SLC25A33, SLC25A34, SLC25A37, SLC25A44, SLC26A1, SLC26A6, SLC27A4, SLC2A1, SLC2A5, SLC2A6, SLC2A7, SLC2A8, SLC30A8, SLC31A1, SLC31A2, SLC33A2, SLC34A3, SLC35B4, SLC35D2, SLC35E2B, SLC37A3, SLC39A14, SLC39A4, SLC39A8, SLC44A1, SLC45A1, SLC45A2, SLC45A4, SLC46A2, SLC4A2, SLC4A4, SLC52A2, SLC6A12, SLC6A13, SLC6A18, SLC6A19, SLC9B1, SLC9B2, SLC9D1, SLFNL1, SLIT2, SLITRK1, SLITRK5, SLITRK6, SLURP1, SMAD9, SMAP2, SMARCAD1, SMARCC1, SMARCD3, SMC2, SMG5, SMG7, SMIM1, SMR3A, SMR3B, SNAP23, SNAPC4, SNCA, SNRNP35, SNTB1, SNX30, SOHLH1, SOHLH2, SORBS3, SOST, SOWAHB, SOX1, SPACA7, SPACDR, SPARCL1, SPATA21, SPATC1, SPDYE3, SPEF2, SPEN, SPIDR, SPINK8, SPINT1, SPON2, SPOPL, SPP1, SPPL3, SPRED1, SPRY2, SPRYD7, SPSB1, SPTAN1, SPTBN5, SQLE, SRM, SRP14, SSBP1, SSH3, SSNA1, SSR2, SSU72, ST3GAL1, ST6GALNAC4, ST6GALNAC6, ST7, STAB1, STAT3, STAT5A, STAT5B, STATH, STC1, STMN4, STOM, STOML3, STPG2, STRA8, STRBP, STX17, STX2, STXBP1, SUB1, SUCLA2, SUGT1, SULT1B1, SULT1E1, SUPT20H, SUPT5H, SURF1, SURF2, SURF4, SURF6, SUSD1, SVEP1, SVOPL, SWI5, SWT1, SYBU, SYCE3, SYCN, SYT11, SYT8, SZRD1, SZT2, TACC3, TACR3, TAF2, TAL2, TALDO1, TARDBP, TAS1R1, TAS1R2, TAS1R3, TAS2R3, TAS2R38, TAS2R39, TAS2R4, TAS2R40, TAS2R41, TAS2R5, TAS2R60, TATDN1, TBC1D10A, TBC1D13, TBC1D2, TBC1D31, TBC1D4, TBCK, TBXAS1, TCN2, TCTA, TCTN2, TDRD3, TDRD7, TEDDM1, TERT, TET2, TEX10, TEX264, TEX29, TFDP1, TG, TGFBR1, THAP3, THAP6, THAP9, THBS1, THEM6, THSD1, THSD4, THSD7B, TIE1, TIGD2, TIGD5, TIMM50, TJP3, TLR4, TLR9, TMA7, TMCO2, TMCO4, TMCO5A, TMED2, TMEFF1, TMEM106A, TMEM115, TMEM120B, TMEM121, TMEM125, TMEM126B, TMEM129, TMEM132B, TMEM132C, TMEM132D, TMEM139, TMEM140, TMEM141, TMEM150C, TMEM175, TMEM176A, TMEM176B, TMEM201, TMEM203, TMEM213, TMEM240, TMEM245, TMEM255B, TMEM278, TMEM38B, TMEM51, TMEM52, TMEM65, TMEM71, TMEM74, TMEM79, TMEM80, TMEM82, TMEM87A, TMEM89, TMOD1, TMUB1, TNC, TNFRSF10A, TNFRSF10B, TNFRSF10C, TNFRSF10D, TNFRSF11B, TNFRSF14, TNFRSF18, TNFRSF1B, TNFRSF25, TNFRSF4, TNFRSF8, TNFRSF9, TNFSF11, TNFSF15, TNFSF8, TNNC1, TNNI2, TOLLIP, TONSL, TOP1MT, TOR1A, TOR1B, TOR2A, TOR4A, TP73, TPK1, TPR, TPRG1L, TPRN, TPT1, TRABD, TRAF1, TRAF2, TRAIP, TRAPPC9, TREX1, TRHR, TRIB1, TRIM13, TRIM14, TRIM24, TRIM32, TRIM35, TRIO, TRIT1, TRMT10A, TRMT1L, TRPC4, TRPS1, TRPV5, TRPV6, TRUB2, TSACC, TSC1, TSC22D1, TSC22D4, TSEN15, TSLIG3B, TSNARE1, TSPAN31, TSPAN4, TSPAN5, TSTD2, TTC16, TTC23L, TTC24, TTC33, TTF1, TTLL10, TTLL11, TTLL2, TUBB4B, TUBG1, TUBG2, TUBGCP3, TUBGCP6, TUSC2, TWF2, TXN, TYMP, TYRO3, TYW2, UAP1L1, UBA7, UBAC1, UBC, UBE2D3, UBE2J2, UBE3C, UBE4B, UBIAD1, UBN2, UBQLN4, UBR4, UBXN10, UCHL3, UCHL5, UCK1, UCN2, UFM1, UGCG, UGT2A1, UGT2A3, UGT2B10, UGT2B11, UGT2B15, UGT2B28, UGT2B4, UGT2B7, UGT3A1, UGT3A2, ULK1, UNC119B, UNC5C, UNC93A, UPF3A, UQCRC1, USO1, USP19, USP20, USP4, USP48, UTP14C, UTP23, UTP3, UTS2, UVSSA, VAMP3, VAT1, VAV2, VHLL, VIPR2, VPS13D, VPS18, VPS25, VPS28, VPS33A, VPS36, VPS37B, VPS39, VWA1, VWA5B1, VWA8, WBP4, WDFY2, WDFY3, WDR27, WDR31, WDR38, WDR5, WDR6, WDR70, WDR82, WDR86, WDR91, WEE2, WNK1, WNK4, WNT4, WRAP73, WWOX, XPA, XRCC2, YAP1, YBX1, YEATS4, ZBED4, ZBTB17, ZBTB26, ZBTB34, ZBTB35, ZBTB40, ZBTB42, ZBTB43, ZBTB48, ZBTB6, ZBTB7A, ZC3H13, ZC3H3, ZC3HAV1, ZC3HAV1L, ZCCHC8, ZCWPW1, ZDHHC12, ZDHHC18, ZER1, ZFAT, ZFHX3, ZFP36, ZFP37, ZFP41, ZFP69, ZFP69B, ZFPM2, ZFR, ZFR2, ZFTRAF1, ZFYVE19, ZHX1, ZHX2, ZMPSTE24, ZMYND10, ZMYND12, ZMYND19, ZMYND8, ZNF10, ZNF106, ZNF140, ZNF141, ZNF16, ZNF189, ZNF212, ZNF250, ZNF251, ZNF26, ZNF268, ZNF282, ZNF34, ZNF367, ZNF398, ZNF425, ZNF462, ZNF467, ZNF483, ZNF510, ZNF517, ZNF572, ZNF589, ZNF605, ZNF618, ZNF622, ZNF623, ZNF648, ZNF664, ZNF668, ZNF684, ZNF691, ZNF696, ZNF7, ZNF703, ZNF707, ZNF721, ZNF732, ZNF746, ZNF770, ZNF775, ZNF777, ZNF782, ZNF786, ZNF79, ZNF84, ZNF862, ZYX

Column: 41467_2021_22560_MOESM11_ESM.xlsx-Sheet1-Supplementary_Data_file_for_Chatsirisupachai_et_al_An_Integrative_Analysis_of_the_Age-Associated_Multi-Omic_Landscape_across_Cancers
Caption: expression for tumours that have both types of data using Pearson correlation. In total, **8**  Supplementary Data 8
Genes (498): ABL1, ACO1, ACVR1, ACVR1B, ACVR2A, ACVR2B, ADNP, AJUBA, AKT1, ALB, ALK, ALKBH6, ALPK2, AMER1, ANK3, APC, APOB, APOL2, AR, ARAF, ARHGAP26, ARHGAP35, ARID1A, ARID1B, ARID2, ARID5B, ASXL1, ASXL2, ATF7IP, ATM, ATP1A1, ATP2B3, ATP5F1B, ATR, ATRX, ATXN3, AXIN1, AXIN2, AZGP1, B2M, BABAM2, BAP1, BARD1, BCL2, BCL2L11, BCL9L, BCLAF1, BCOR, BCORL1, BHMT2, BIRC3, BRAF, BRCA1, BRCA2, BRD7, BTG2, BTK, C3orf70, CACNA1A, CACNA1D, CALR, CAP2, CARD11, CASP8, CBFB, CBL, CBLB, CCDC120, CCDC6, CCND1, CD1D, CD70, CD79A, CD79B, CDC27, CDC73, CDH1, CDK12, CDK4, CDKN1A, CDKN1B, CDKN2A, CDKN2C, CEBPA, CEP76, CHD3, CHD4, CHD8, CHEK2, CIC, CIMIP2A, CNBD1, CNKSR1, CNOT3, CNOT9, COL2A1, COL5A1, COL5A3, CREB3L3, CREBBP, CRLF2, CSDE1, CSF1R, CSF3R, CTCF, CTNNA1, CTNNB1, CTNND1, CUL1, CUL3, CUL4B, CUX1, CXCR4, CYLD, CYSLTR2, DACH1, DAXX, DAZAP1, DDR2, DDX3X, DDX5, DGCR8, DHX9, DIAPH1, DIAPH2, DICER1, DIS3, DMD, DNAH12, DNER, DNM2, DNMT3A, DROSHA, EEF1A1, EEF2, EGFR, EGR3, EIF1AX, EIF2S2, ELF3, ELOC, EP300, EPAS1, EPHA2, EPHA3, ERBB2, ERBB3, ERBB4, ERCC2, ESR1, ETNK1, EZH1, EZH2, EZR, FAS, FAT1, FAT4, FBXO11, FBXW7, FGFBP1, FGFR1, FGFR2, FGFR3, FLG, FLNA, FLT3, FOXA1, FOXA2, FOXL2, FOXQ1, FRMD7, FUBP1, GABRA6, GATA1, GATA2, GATA3, GNA11, GNA13, GNAQ, GNAS, GNB1, GNPTAB, GOT1, GPS2, GRIN2A, GRIN2D, GTF2I, GUSB, H1-2, H1-4, H3-3A, H3-3B, H3-5, H3C2, H4C5, HGF, HIF1A, HLA-A, HLA-B, HNF1A, HRAS, HSP90AB1, HUWE1, IDH1, IDH2, IKBKB, IKZF1, IL6ST, IL7R, ING1, INPPL1, INTS12, IPO7, IRF2, IRF4, IRF6, IRS4, ITGB7, ITPKB, JAK1, JAK2, JAK3, KANSL1, KCNJ5, KDM5C, KDM6A, KDR, KEAP1, KEL, KIF1A, KIT, KLF4, KLF5, KLHL8, KMT2A, KMT2B, KMT2C, KMT2D, KRAS, KRT222, LATS1, LATS2, LCTL, LEF1, LEMD2, LRP1B, LZTR1, MACF1, MAP2K1, MAP2K2, MAP2K4, MAP3K1, MAP3K13, MAP3K4, MAP4K3, MAPK1, MAX, MBD1, MECOM, MED12, MED23, MEN1, MET, MGA, MGMT, MICAL2, MLH1, MORC4, MPL, MPO, MSH2, MSH3, MSH6, MTOR, MUC17, MUC6, MXRA5, MYB, MYC, MYCN, MYD88, MYH9, MYOCD, MYOD1, NBPF1, NCOA2, NCOR1, NCOR2, NF1, NF2, NFE2L2, NFKBIE, NIPBL, NOTCH1, NOTCH2, NPM1, NRAS, NSD1, NSD2, NT5C2, NTN4, NTRK3, NUP133, NUP210L, NUP93, ODAM, OMA1, OR4A16, OR52N1, OTUD7A, PAX5, PBRM1, PCBP1, PDAP1, PDCD2L, PDGFRA, PDS5B, PDSS2, PGR, PHF6, PHOX2B, PIK3CA, PIK3CB, PIK3CG, PIK3R1, PIK3R2, PIM1, PLCB4, PLCG1, PLCG2, PLXNB2, PMS1, PMS2, POLD1, POLE, POLQ, POLRMT, POT1, POU2AF1, POU2F2, PPM1D, PPP2R1A, PPP6C, PRDM1, PREX2, PRKACA, PRKAR1A, PSIP1, PTCH1, PTEN, PTK6, PTMA, PTPDC1, PTPN11, PTPN13, PTPRB, PTPRC, PTPRD, PTPRT, QKI, RAB40A, RAC1, RAD21, RAF1, RARA, RASA1, RB1, RBM10, RET, RFC1, RHEB, RHOA, RHOB, RIT1, RNF111, RNF43, RPL10, RPL22, RPL5, RPS15, RPS2, RPS6KA3, RRAS2, RSBN1L, RUNX1, RXRA, SACS, SALL4, SCAF4, SELP, SERPINB13, SETBP1, SETD2, SETDB1, SF1, SF3B1, SGK1, SH2B3, SIN3A, SIRT4, SIX1, SIX2, SLC1A3, SLC26A3, SLC44A3, SLC4A5, SMAD2, SMAD3, SMAD4, SMARCA1, SMARCA4, SMARCB1, SMARCD1, SMC1A, SMC3, SMO, SNX25, SOCS1, SOS1, SOX17, SOX9, SPEN, SPOP, SPTA1, SPTAN1, SRC, SRSF2, STAG2, STAT3, STAT5B, STK11, STX2, SUFU, TAF1, TAP1, TBC1D12, TBL1XR1, TBX3, TCF12, TCF7L2, TCP11L2, TDRD10, TENT4B, TENT5C, TENT5D, TERT, TET2, TGFBR2, TGIF1, THRAP3, TIMM17A, TLR4, TMSB4X, TNF, TNFAIP3, TNFRSF14, TP53, TP53BP1, TP63, TPX2, TRAF3, TRAF7, TRIM23, TRRAP, TSC1, TSC2, TSHR, TTLL9, TXNDC8, TXNIP, U2AF1, UBR5, UNCX, USP8, USP9X, VHL, WASF3, WHR1, WT1, XIRP2, XPO1, ZBTB20, ZBTB7B, ZC3H12A, ZCCHC12, ZFHX3, ZFP36L1, ZFP36L2, ZMYM2, ZMYM3, ZNF133, ZNF180, ZNF471, ZNF483, ZNF620, ZNF750, ZRANB3, ZRSR2
